Paper: PMC10029775
Source: Rummagene, which extracts columns of genes from supplementary tables. Genes are given as human symbols even where the study used another organism, and not in the table's order.

Column: 12886_2023_Article_2851.nxml--Unnamed_0
Caption: genetic factors that might be related to the pathogenesis of VKH disease [8]. In **1**  HLA-typing resultsLocusHLA-AHLA-BHLA-CHLA-DRB1HLA-DQB1HLA-DRB4HLA-DQA1HLA-DPB1HLA-DPA1
Genes (9): HLA-A, HLA-B, HLA-C, HLA-DPA1, HLA-DPB1, HLA-DQA1, HLA-DQB1, HLA-DRB1, HLA-DRB4
